Paper: PMC2984485
Source: Rummagene, which extracts columns of genes from supplementary tables. Genes are given as human symbols even where the study used another organism, and not in the table's order.

Column: 1476-511X-9-124.nxml--Gene
Caption: for each sample was reverse transcribed into complementary DNA (cDNA), the cDNA was diluted **1**  Primers for real-time quantitative PCR analysisCYP2E1FasFasLBcl-2BaxCyt-Ccaspase-3caspase-9GAPDH
Genes (5): BCL2, CASP3, CASP9, CYP2E1, GAPDH
